Paper: PMC11772381
Gene lists read by software from the paper's tables and supplementary files (Rummagene). Names were converted to human gene symbols, whatever the organism studied; row order is not kept.

Column: 12035_2024_4364_MOESM2_ESM.xlsx-Sheet1-Unnamed_5
Genes (253): HOXB1, POU4F2, TAL2, NR0B2, GSC, FOXN4, MYBL2, EGR4, CUX2, HEYL, TBX21, HOMEZ, ZIC2, NEUROD6, CREB3L3, DDIT3, CSDC2, BCL11A, NR1D1, FOXE1, GLI1, BARHL2, HSF4, DUX4, LHX6, NEUROD1, IKZF4, TCF15, TEF, CRX, HOXC8, BHLHE41, HELT, ATOH7, POU2F2, LTF, DBP, AHRR, PAX8, FOS, KLF18, MITF, GLIS1, FOXO6, MNX1, HIVEP3, MEF2B, NANOG, WT1, HNF1A, JARID2, KLF5, MYF6, MSGN1, POU5F1B, BHLHA15, DLX4, BHLHE22, SSRP1, TOX2, UNCX, RAG1, NFE2L2, NR3C2, BATF2, NR2C2, VSX1, HOXC10, NFIX, HMGB2, GATA4, HIVEP2, HOXC12, PBX3, OTP, BARHL1, CREB3, HES7, ASCL2, RFX4, RORA, ZBTB7C, HOXB9, KLF9, EVX1, IRX6, NKX3-1, AFF2, E2F7, HOXC11, ATF2, NR2F6, ATF5, GATA6, ANHX, ZNF536, TFAP2B, TWIST2, BHLHE23, EVX2, CEBPD, E2F3, HOXC13, PRDM14, FOXQ1, MEIS3, BCL11B, HOXA3, SMAD3, SOX14, POU5F2, KHSRP, HOXD9, JUNB, EOMES, VENTX, TFAP2D, TUB, NR4A2, POU6F2, LMX1A, TBX6, NEUROD2, HOXB8, IRF2, NRL, FOSB, LIN28A, MLXIPL, MEOX2, ZNF831, EBF3, HMBOX1, GFI1B, SOX3, PAX3, MYCL, HLF, EGR3, HES3, THRB, IRX2, MYT1L, THRA, FOXP2, GLI2, TP53, ZBTB20, HES6, GATA5, LHX9, OLIG1, TCF24, LHX8, SALL4, SATB2, SEBOX, NFAT5, STAT2, HOXC9, HNF4A, KLF11, SNAI1, CSRNP3, MYT1, SMARCC2, LBX1, MIS18BP1, SOX15, HOXC6, IRX4, PTF1A, ETV1, MYCN, ARX, NR4A3, BARX1, NR2E3, L3MBTL1, E2F8, GLIS2, BARX2, MAFG, INSM1, WDHD1, SHOX2, SCRT1, ATOH1, TFEC, ERFL, PBRM1, EBF1, ZFHX3, CDIP1, ID4, NFIC, LHX4, CAMTA1, INSM2, NOTO, NPAS4, RORB, MKX, EGR2, ZBTB2, ZBTB25, BHLHE40, ZNF445, MYBL1, NR0B1, POU4F3, TULP1, DACH1, ZBTB4, NR6A1, STAT1, ZNF512B, ESRRG, ZFPM2, SOX11, HIC1, SP8, RCOR2, HOXD10, PURG, EBF2, ESRRB, POU4F1, NR5A1, SATB1, ZBTB47, HIVEP1, ZBTB22, LRRFIP1, RFX6, DBX1, KLF15, TERF1, PRDM8, ZNF521, EPAS1, PRDM13, ARID3B, NFATC1, FOXO1, TFAP2E, NR1D2, LHX3, RUNX2, FOXM1, TULP4, ZBTB16, SHOX
